Paper: PMC2577683
Source: Rummagene, which extracts columns of genes from supplementary tables. Genes are given as human symbols even where the study used another organism, and not in the table's order.

Column: 1744-9081-4-47.nxml--Abbreviation
Caption: of the inferior parietal lobule (IPL), and the superior temporal sulcus (STS) (see Figures **1**)  Abbreviations and functional descriptions of anatomical areasAIPBA44BA46F2bF4F5F6IFGInsulaIPIPLITM1MTGPFPMdPMvS1S2SMASMGSTSVIP
Genes (12): AIP ATP5PF F2 F5 IFNG MFGE8 PHLDA2 PRSS3 PSMD1 SMN1 STS VIP
